Paper: PMC8261504 (part 52 of 183)
Source: Rummagene, which extracts columns of genes from supplementary tables. Genes are given as human symbols even where the study used another organism, and not in the table's order.

Column: ADVS-8-2101458-s013.xlsx-S_Table_8_3_GSE21032-Unnamed_106
Caption: Supporting Table 8.3  Click here for additional data file
Genes (856): ABCA1, ABCA6, ABCE1, ABHD12, ACAP1, ACKR1, ACOT7, ACOX1, ACSL1, ACTB, ADA, ADAMTS1, ADCY6, ADIPOR2, ADK, ADM, AFG2B, AIF1L, AKR1A1, AKT1S1, ALCAM, ANAPC13, ANK3, ANKLE2, ANKRD37, ANKS1A, ANKS6, ANKZF1, ANTXR2, ANXA7, AP1G1, AP5S1, APIP, APOA4, APP, AREG, ARF6, ARHGAP15, ARHGAP21, ARHGAP4, ARL2, ARMC10, ARMH4, ARPC1B, ARPC2, ARRB1, ARRDC1, ART3, ASCL2, ASNS, ASPHD2, ASPM, ASPSCR1, ATAD2, ATF2, ATF3, ATF5, ATP1A1, ATP1B1, ATP5MF, ATP5PD, ATP6V0D2, B4GALT6, BAAT, BAD, BAG5, BCAT1, BCL6, BCLAF1, BCOR, BDH2, BET1L, BGN, BIN3, BIRC3, BMS1, BRD1, BRIX1, BRWD1, BSPRY, BTG1, BTG2, BTN2A2, BUB1B, BUD23, BZW1, C1GALT1C1, C20orf141, CA12, CA2, CA4, CADM1, CALCRL, CALM1, CALML5, CALU, CAMSAP1, CAPN6, CAPN9, CASK, CASP3, CASP8, CBX6, CCAR1, CCDC71L, CCDC9B, CCL2, CCNA1, CCNA2, CCNB2, CCND3, CCNG1, CCNG2, CCPG1, CCR2, CCR5, CD36, CD37, CD44, CD69, CD79B, CDA, CDC42EP1, CDC42EP3, CDC42SE2, CDC45, CDCA8, CDCP1, CDK2, CDK4, CDKN3, CDT1, CEBPB, CENPF, CEP43, CEP55, CES2, CFB, CHD7, CHI3L1, CHRAC1, CHRNB1, CIT, CKMT2, CLCA4, CLCN3, CLDN1, CLDN11, CLIP4, CLOCK, CLTA, CNKSR3, COL1A1, COL1A2, COL3A1, COL6A3, COLEC12, COPE, COPS3, COPS8, COQ9, CORO1C, CORO2A, COX17, COX5B, CP, CPNE4, CPPED1, CPSF4, CPSF7, CRABP1, CRABP2, CREBL2, CRTAM, CRYBA4, CRYM, CSAG2, CSE1L, CTDP1, CTNNA1, CTNND2, CTTNBP2, CTTNBP2NL, CUL1, CUTA, CXCL12, CXCL14, CXCL6, CXCL8, CYP1A1, CYP1A2, CYP26A1, CYP39A1, CYRIA, CYS1, DAB2IP, DAZAP1, DCK, DDB2, DEAF1, DENND2D, DEPDC1, DEPDC7, DHX15, DHX36, DIAPH3, DKC1, DLAT, DLGAP5, DMAC2, DMBX1, DMWD, DNA2, DNAI7, DNAJB1, DPYSL4, DROSHA, DTL, DUOXA2, DUSP14, DYNC1H1, E2F8, ECE1, ECHS1, EDIL3, EEF1E1, EGFL8, EIF3H, EIF4EBP1, EIF5, ELMO3, ELOB, ELOVL6, EMB, ENPP2, EPOP, EPOR, EPRS1, ERBB3, EREG, ETS2, EVA1A, EXO1, EXOC2, EXOSC5, F2, FADS2, FAM162A, FAM234A, FASN, FBP2, FBXW9, FDFT1, FERMT1, FGF13, FGF18, FGF8, FGFR2, FKBP3, FNDC3A, FNTB, FOSL2, FRMD4B, FUT8, FYN, FZD5, FZR1, GAB2, GABBR2, GABRR1, GADD45A, GADD45B, GADD45G, GALK1, GALNT7, GAS6, GBA2, GBP1, GCA, GCH1, GIMAP5, GJA1, GJB2, GK, GLIPR1, GLUL, GMNN, GMPR, GNB4, GNG11, GNG13, GOSR2, GPC1, GPR4, GPRC5C, GPS2, GPX2, GRB2, GRHL3, GRIA2, GRIN2B, GRK2, GSN, GTF2E1, H2AX, H2BC5, H3C2, H3C6, H4C4, HACD4, HACL2, HAUS1, HCAR3, HECTD4, HELZ, HERC5, HES1, HHLA1, HIC1, HJURP, HLA-DMA, HLA-DMB, HLA-DQA1, HLA-DRB1, HLA-DRB4, HLA-E, HMGB3, HMGCL, HMGN5, HNRNPA3, HOXA10, HOXA9, HP1BP3, HRAS, HSF2, HSPA1A, HSPA4, HSPA4L, HSPD1, HSPE1, HSPH1, HTR1A, HTR2B, IAPP, ID2, IDH2, IDH3A, IDH3B, IDI1, IDS, IFI27, IFI30, IFIT1, IFITM3, IFNA17, IFNA4, IFT20, IGFBP7, IGHMBP2, IKZF1, IL18, IL1A, IL33R, IL4R, IMPDH2, IPO13, IPO4, IQCK, IQSEC1, IRF4, JMJD1C, JUNB, JUND, KANK1, KANK2, KATNB1, KCNAB3, KCNC1, KCNH3, KCNJ4, KCNQ2, KCNS2, KCTD15, KDM1B, KDM5A, KHSRP, KIF11, KIF14, KIF23, KIF5C, KIR2DS3, KL, KLK11, KLK5, KLRD1, KMT2C, KMT5B, KNG1, KPNA2, KREMEN1, KRT12, KRT18, KRT4, KRT6B, LACTB, LAMA4, LAMB2, LAP3, LAPTM4B, LARGE1, LCN2, LEP, LGALS3BP, LGALS9B, LHB, LIG1, LIN52, LIN9, LIPC, LLGL2, LMAN2, LMNB1, LONP1, LRP8, LRRC19, LRRC49, LRRN3, LSM3, LTBR, LUZP1, LYL1, LYN, LYPD1, LZTFL1, MACO1, MAD2L1, MAFF, MAFK, MAGEE1, MAMDC2, MAN2A2, MAOA, MAPK13, MAPK8, MAPKAP1, MAPKAPK2, MAT2B, MATN2, MAVS, MBTD1, MCCC2, MCM3, MCM5, MCUR1, MDK, MDM2, ME3, MECR, MED14, METTL5, MFAP1, MFSD6, MGST2, MICAL1, MIER3, MIOS, MIS18BP1, MLLT3, MMP13, MMP8, MN1, MPHOSPH9, MRNIP, MRPL49, MRPS31, MSH6, MSL1, MSX2, MT1F, MTHFD2, MTHFD2L, MTIF2, MYB, MYBL1, MYD88, MYO10, MYO15B, MYOM1, NADSYN1, NCAPG2, NCK1, NCK2, NCOR1, NDN, NDRG4, NDUFA8, NDUFS4, NELFA, NEMP1, NETO2, NFIL3, NFKBIE, NISCH, NLRP3, NME1, NOL4, NOP10, NOS3, NPBWR2, NPR2, NRBF2, NRL, NRP1, NRP2, NSUN2, NT5DC2, NTAN1, NTN5, NUTF2, OAZ3, OGT, OMG, OPRK1, OPRL1, OR10H1, OR4K5, OR4L1, OR51E2, OR5A1, ORC5, OXR1, OXSR1, P2RY2, PAPPA2, PAX8, PBRM1, PBX1, PCDH7, PCDHA3, PCGF5, PDCD10, PDCD5, PDE4B, PDGFRA, PDGFRB, PDIA5, PDK4, PDP1, PELI1, PFN2, PGK1, PGLYRP1, PGM3, PHF19, PHLDA1, PHLDA2, PHOSPHO2, PHTF2, PIAS3, PIEZO2, PIK3CD, PIK3CG, PIK3R3, PIP5K1A, PITPNC1, PITPNM3, PKD2L2, PLAAT2, PLAU, PLSCR1, PLVAP, PMEPA1, PMS1, PNISR, PNO1, POLI, POLQ, POLR1C, POLR1D, POLR1H, POLR2D, PPFIBP1, PPIL2, PPM1D, PPP1R13B, PPP1R14A, PPP1R16A, PPP2R5C, PRDM4, PREP, PRF1, PRIM1, PRP4K, PRPS1, PRUNE2, PSEN1, PSMA7, PSMB3, PSMC1, PSMC3, PSMC6, PSMD11, PSMD13, PSMD3, PSME4, PSTPIP1, PTGFR, PTGS2, PTHLH, PTPN1, PTPN22, PTS, PUF60, PUM3, PUS7L, QKI, QPRT, QRFP, RAC3, RAD1, RAD51, RAD51AP1, RAF1, RAI14, RANGAP1, RANGRF, RAP1A, RARRES2, RASGRF1, RBL2, RBM24, RBM38, RBM4B, RBPJL, RBSN, RFC4, RGL2, RGS11, RGS18, RHOC, RIMS3, RINL, RNASE1, RNASE3, RNASEH2A, RNASEH2B, RNF130, RNF182, RNGTT, RPA2, RPAP3, RPL10, RPL28, RPL36A, RPL9, RPLP1, RPS16, RPS2, RPS23, RPS24, RPS27L, RPS4X, RRAD, RRAGD, RRM1, RRP1, RRP1B, RSL1D1, RTN1, RUNX1, RXRA, SAT1, SATB1, SCCPDH, SCG3, SCG5, SCN7A, SCNN1A, SCP2, SDHA, SEC14L5, SEC23A, SEC61G, SEC62, SELE, SELENBP1, SERPINB6, SETD6, SFTPB, SGO2, SIDT2, SIRT3, SIX3, SKIL, SKP1, SLC11A2, SLC15A2, SLC15A3, SLC16A2, SLC25A12, SLC25A3, SLC25A31, SLC28A2, SLC2A14, SLC2A2, SLC2A3, SLC30A1, SLC31A2, SLC35B1, SLC35G2, SLC39A6, SLC39A7, SLC3A2, SLC4A4, SLC6A15, SLC9A5, SLC9D1, SLCO1C1, SMG7, SMG8, SMTN, SNRNP70, SOCS2, SON, SOX13, SOX4, SOX9, SP4, SP6, SPCS3, SPIN4, SPRR1A, SPSB2, SPTLC2, SQLE, SRGAP2, SRP9, SRRM1, SRSF7, SRSF8, STAT1, STAT3, STC2, STIM1, STIM2, STX5, SULT1C2, SUPT16H, SUSD2, SVIP, SYCP2, TAF9, TAGAP, TALDO1, TBL3, TESK1, TFCP2L1, TGFB2, TGFB3, TIA1, TICRR, TJP1, TLCD4, TLE2, TLR2, TLR4, TM6SF1, TMEM127, TMEM135, TMEM141, TMEM200A, TMEM222, TMEM37, TMEM43, TMEM45A, TMEM74, TMPO, TMT1A, TMTC4, TNFAIP2, TNFAIP3, TNFSF10, TNP2, TNS4, TP53TG3, TPD52L1, TPP1, TPR, TRAPPC5, TRIB2, TRIM2, TRIM5, TRIP10, TRPS1, TSN, TSPOAP1, TSPYL5, TUBB, TUBB2A, TUBB2B, TUBG1, TUBGCP2, TYMP, UBC, UBE2L6, UBE2R2, UBE2S, UCN, UGT1A7, UGT1A9, UNC5CL, UQCR11, USP2, USP48, VASP, VCAM1, VDR, VEGFA, VEGFC, VHL, VOPP1, VPS50, VWA3A, WASL, WNT5A, WRNIP1, WWP1, XKR9, YPEL3, YPEL5, ZBBX, ZBTB1, ZC3H12C, ZC3HAV1, ZDHHC17, ZDHHC6, ZFAND1, ZFHX3, ZFP2, ZFPM1, ZMYM2, ZNF148, ZNF184, ZNF280D, ZNF343, ZNF367, ZNF500, ZNF503, ZNF600, ZNF703, ZNF91, ZNRF2, ZNRF3, ZWINT, ZYX, ZZZ3

Column: ADVS-8-2101458-s013.xlsx-S_Table_8_3_GSE21032-Unnamed_107
Caption: Supporting Table 8.3  Click here for additional data file
Genes (836): AADAT, ABAT, ABCA8, ABCC4, ABHD16B, ACACB, ACAT2, ACIN1, ACSL3, ACTR3, ACYP1, ADAMTS5, ADAMTSL4, ADCY2, ADGRE3, ADH6, ADRA2A, ADSS1, AGPAT4, AGRN, AK7, ALDH1A3, ALDH1L2, ALG10, ALS2CL, AMBRA1, ANAPC2, ANK1, ANP32E, ANTXR2, ANXA1, ANXA4, AP1B1, AP2B1, APC, APP, AQP1, ARCN1, ARHGAP18, ARHGAP9, ARHGEF2, ARID4A, ARMCX3, ARPC1B, ARRB2, ATG5, ATP2B1, ATP5ME, ATP5MF, ATP6V0A1, ATP6V0C, ATP6V0E2, ATP6V1C2, AUTS2, AXIN2, B4GALT5, BAD, BAIAP3, BCL10, BCL2A1, BCL2L11, BEND7, BFAR, BMI1, BMPR2, BRCA1, BRD9, BTF3, BTG1, BTG2, BUB1B, C1GALT1, C1QA, C1QL1, CA12, CABYR, CACNA2D1, CADM2, CALCOCO1, CALM1, CALM2, CALR, CALU, CAPZB, CASP10, CASP2, CASP3, CASP8AP2, CASP9, CBX3, CCL2, CCN5, CCNA2, CCND1, CCNF, CCNG1, CCNH, CCR10, CCSER2, CCT5, CD274, CD276, CD44, CD5, CDC14A, CDC20B, CDC25A, CDC50B, CDC6, CDCA3, CDCA7L, CDH1, CDH23, CDH5, CDK1, CDKN1A, CDKN1C, CDKN2B, CDKN2C, CEACAM8, CENPE, CFLAR, CGA, CGRRF1, CH25H, CHAF1A, CHCHD5, CHD2, CHD4, CHN1, CHST11, CHST2, CIPC, CISD1, CISH, CIT, CITED2, CLDN7, CLEC10A, CLEC11A, CLK2, CMTM3, CNTROB, COL17A1, COL18A1, COL21A1, COL3A1, CORT, COX6A1, COX6B1, COX7C, CPB2, CPD, CPEB3, CPEB4, CPT2, CPXM1, CRH, CSE1L, CSF1, CSRNP2, CSTB, CTBS, CTNNA2, CTPS1, CTSB, CTSF, CTSK, CTSO, CTSV, CTSZ, CUL3, CXCR1, CXCR3, CYBB, CYP1B1, CYP51A1, CYSRT1, DCAF15, DCT, DDX18, DDX20, DDX21, DDX41, DECR1, DEPDC1, DET1, DHX9, DLGAP5, DNAAF4, DNAH9, DNAJB1, DNM1, DNPH1, DOHH, DPYD, DSTN, DTD1, DTL, DTX3, E2F8, EBI3, EEF1A2, EIF4EBP2, EIF4G1, ELAC1, ELANE, ELAVL2, ELF5, EMC7, EML4, EMP1, ENAH, EP300, EPCAM, EPGN, EPS8L2, ERBB3, EREG, ESAM, ETF1, ETFBKMT, ETV6, EVL, EXOC3, EXOC7, EXOC8, EXTL2, F2RL3, F7, FAM107B, FAM25C, FANCC, FANCI, FARSA, FAS, FBLIM1, FBN2, FBXL3, FBXO25, FCER2, FCGR1A, FCN1, FECH, FEN1, FEZ2, FGB, FGF17, FGF2, FGFR1, FGFR1OP2, FGL2, FHL3, FKBP10, FLOT2, FOXH1, FUBP1, FUCA1, FURIN, FXR1, FZD2, FZD3, FZD5, GABRB3, GALNT3, GAPDH, GBE1, GCM1, GEMIN4, GFI1, GJB1, GJB2, GJB6, GK3, GLDC, GLG1, GLIPR1, GLOD4, GLUL, GMNN, GNGT1, GOLGA4, GOLGB1, GPD2, GPI, GPR162, GPR18, GPR65, GPRC5B, GPSM1, GPX3, GRB2, GREM1, GRHL3, GSK3B, GSN, GSPT1, GSTK1, GSTO1, H2AZ1, H3-7, H3C3, H4C1, H4C11, H4C12, H4C6, HACL2, HBB, HBS1L, HCCS, HDAC11, HEBP2, HELZ, HERC4, HHEX, HHIP, HIGD2A, HIPK2, HK2, HK3, HLA-A, HLA-C, HLA-DQA1, HMGA2, HMGB2, HMMR, HOMER1, HOXA4, HOXA5, HOXB13, HOXC11, HSD17B10, HSD17B7, HSPA14, HTR4, HTRA2, ID1, ID2, IDH1, IDH3A, IDUA, IFI16, IFI35, IFIT5, IFNA10, IFNA21, IFNG, IFNGR2, IFT38, IFT57, IGSF3, IKBIP, IKBKG, IL11, IL19, IL1A, IL1B, IL4R, IL6, IL6R, IL7R, ILDR1, INCENP, IP6K2, IQGAP2, IRAG2, IRF2, ISG15, ITGA3, ITGB4, ITPR2, ITSN1, JUNB, KCNJ5, KCNK1, KCNK7, KCNQ3, KDELR1, KHSRP, KIAA0930, KIF14, KIF20A, KIF22, KIF2C, KIF9, KIFC3, KLC1, KNSTRN, KNTC1, KPNB1, KRT19, KRT7, KRT8, KRTAP24-1, L1TD1, LAMA2, LAMP1, LCAT, LCMT2, LCN2, LDHA, LEF1, LGALS9C, LHFPL2, LHX2, LIG1, LIG3, LILRB4, LIMS1, LMO2, LMTK3, LPAR6, LRP1, LRP12, LRRC31, LSM1, LSP1, LUC7L3, MACO1, MAD1L1, MAFB, MAFF, MAN2A1, MAP3K12, MAP3K8, MAP4K3, MAP4K4, MAPK3, MAST4, MBNL2, MBOAT4, MBP, MCM4, MCM8, MDFIC, MDH1, ME1, ME2, MED13, MED13L, MEF2C, MEGF6, MELK, MET, METTL3, MEX3C, MFGE8, MIF, MITF, MKNK2, MLH1, MMP1, MOS, MOXD1, MPO, MPP1, MPP3, MR1, MRE11, MRPL11, MRPL13, MRPL17, MRPL4, MRPL41, MSH6, MSI2, MYB, MYCBP2, MYL11, MYLK, MYO5B, NAA38, NAMPT, NAP1L3, NAPSA, NARF, NASP, NAT2, NCAPD2, NCKAP1L, NCOR2, NDC1, NDRG1, NDRG2, NDRG4, NDST1, NDUFB10, NDUFB3, NDUFB6, NDUFV2, NEGR1, NEK3, NFKBIA, NFYC, NHLH2, NICOL1, NMRK1, NMT2, NOCT, NOP10, NOVA1, NPNT, NPR1, NPSR1, NR1D1, NR1H3, NR5A2, NRARP, NRAS, NSUN6, NT5E, NUDT7, OCLN, OGT, OPRM1, OR2M3, OR4D6, ORC2, OST4, OXCT1, OXSR1, P3H2, PA2G4, PABPN1, PADI2, PAEP, PAFAH1B1, PAICS, PANK4, PARD6B, PARD6G, PBX3, PBX4, PBXIP1, PCCA, PCLO, PCYT1A, PDGFD, PDGFRA, PDIA4, PDIA6, PEX1, PFKL, PHF6, PHLDB2, PIEZO1, PIGA, PIK3CG, PIMREG, PIP4K2B, PIP5K1A, PITPNM1, PKD1, PKP2, PLA2G2C, PLAG1, PLAUR, PLBD1, PLCB2, PLCB4, PLK3, PMEL, PNO1, POF1B, POLE, POLE3, POLR3K, POSTN, PPARA, PPARGC1B, PPFIA4, PPIF, PPM1A, PPM1D, PPP1CC, PPP1R3A, PPP2R2A, PPP2R5A, PPP3CA, PRAG1, PRC1, PREPL, PRLR, PRNP, PRRT1, PSD, PSMA3, PSMB1, PSMB4, PSMC2, PSMC4, PSME4, PTEN, PTGS2, PTH1R, PTP4A1, PTPN21, PTPN22, PTPRE, PTPRM, PYM1, QDPR, QTRT1, RAB22A, RAB35, RABGAP1L, RABGGTB, RAD51, RAI14, RASGRP2, RASL12, RBFOX2, RBM26, RBMX, RBPJ, RBSN, REL, RELN, RETREG3, RFC4, RFC5, RFXANK, RGL1, RGS16, RIOX2, RNASE2, RNASEH2A, RNF2, RNF44, RNFT2, RNH1, RNPC3, ROCK2, RPL10, RPL13A, RPL35A, RPL37A, RPLP2, RPN1, RPP25, RPRM, RPS17, RPS18, RPS20, RPS21, RPS24, RPS3, RPS6KA2, RPS6KB2, RRM2B, RRP1B, RRP9, RTEL1, RUNX2, RXFP1, S100A8, S100A9, S1PR1, SAC3D1, SAE1, SAT1, SCAF1, SCHIP1, SCLT1, SCML2, SDCBP, SDHB, SEC24B, SEMA5A, SEMA7A, SERPING1, SETD7, SF1, SF3B4, SFRP2, SH2B3, SH2D1A, SH3GL1, SH3TC2, SHD, SIGMAR1, SIPA1L1, SKP2, SLC15A4, SLC16A1, SLC16A3, SLC16A5, SLC1A5, SLC20A1, SLC22A23, SLC24A2, SLC25A41, SLC27A4, SLC29A1, SLC29A2, SLC2A1, SLC38A2, SLC43A2, SLC5A11, SLC5A6, SLC5A7, SLC61A1, SLC7A10, SLCO5A1, SLK, SMAD2, SMARCA5, SMARCD3, SNRNP25, SOCS3, SOWAHC, SOX15, SOX2, SOX21, SOX4, SPINDOC, SPRED1, SRSF11, ST3GAL6, STAM, STARD7, STAT3, STAT4, STAT5A, STC1, STRN3, STX17, SUSD3, SVIL, SYK, SYT1, SYT16, SYTL1, TADA2A, TAGLN, TARDBP, TCAF2, TCEAL1, TCF7, TCF7L1, TENT5C, TERF2IP, TERT, TET2, TEX15, TFAP2C, TFIP11, TFPI, TGDS, TGFB1I1, TGFBRAP1, THUMPD1, TIAM2, TK2, TLN2, TLR2, TLR5, TM7SF2, TMEM106B, TMEM131L, TMEM144, TMEM259, TMEM97, TMT1A, TNFAIP6, TNFRSF10B, TNFSF12, TNK2, TNS3, TOE1, TP53INP1, TPM2, TPR, TPSB2, TRADD, TRAF5, TRAF6, TRIB1, TRIM68, TRIP13, TRPC6, TRPV4, TSC22D1, TSC22D3, TSG101, TSNARE1, TSNAXIP1, TUBA1A, TULP4, TUSC2, TYROBP, UBA2, UBA52, UBE2E1, UBE2T, UBFD1, UBR5, UBR7, UCK2, UGT1A6, UNC119, UNKL, UPF3B, UQCR11, USP3, USP39, USP8, VAMP1, VARS2, VAT1, VPS13A, VPS29, VTN, WAC, WASHC4, WDHD1, WDR36, WIPF2, WSB2, WWC3, XPO1, XRCC5, YWHAZ, ZBTB38, ZBTB43, ZC2HC1A, ZC3H6, ZCCHC24, ZFTRAF1, ZNF165, ZNF273, ZNF600, ZNF658, ZNF738, ZSWIM8, ZWILCH

Column: ADVS-8-2101458-s013.xlsx-S_Table_8_3_GSE21032-Unnamed_108
Caption: Supporting Table 8.3  Click here for additional data file
Genes (837): A2M, ABCB6, ABCD2, ABI1, ACAT1, ACKR3, ACP2, ACSL1, ACSL4, ACSS3, ACTR1B, ACYP1, ADAM12, ADAM20, ADAM9, ADCY7, ADGRG3, ADNP, ADNP2, ADORA1, ADRB1, AGO2, AGR3, AIFM1, AIM2, AK4, ALDH3B2, ALDOA, ANK3, ANKRD26, ANKS4B, ANLN, ANO8, ANOS1, ANTXR1, ANXA2, ANXA4, AP1S3, AQP3, AREG, ARF1, ARG2, ARHGAP18, ARHGAP27, ARHGDIB, ARL8A, ARMC7, ARPC3, ASAP3, ASB4, ASCL1, ASIC4, ATF4, ATG16L1, ATG2B, ATP23, ATP5PF, ATP6V0A1, ATP6V0E1, ATP6V1B2, ATP6V1D, ATP8A1, ATP8B4, ATXN1, B2M, B4GALNT1, BACE1, BACH1, BAX, BAZ1B, BCAP29, BCL11A, BCL2L1, BCL2L2, BCL9, BDH1, BGN, BICD2, BIK, BKGD, BMI1, BMP4, BMP7, BNIP3L, BSCL2, BYSL, C1QL1, C1QL3, C1QTNF12, C1orf52, C9, CACNA1D, CALM1, CALM2, CARM1, CBL, CBLL1, CC2D1A, CCDC34, CCDC90B, CCDC93, CCL2, CCL5, CCNA1, CCND2, CCND3, CCNF, CCNG1, CCNG2, CCNT1, CCR2, CD200, CD320, CD34, CD46, CD48, CD52, CD99, CDC42, CDC5L, CDC7, CDCA5, CDIP1, CDK1, CDK13, CDK4, CDK5, CDKN1C, CDKN2C, CEACAM1, CEACAM6, CEBPD, CENPE, CENPF, CENPP, CENPV, CEP350, CEP55, CERS2, CES1, CFB, CGN, CHAC1, CHAC2, CHEK1, CHL1, CHMP2B, CHN1, CHTOP, CIDEC, CIRBP, CLDN5, CLEC4E, CLOCK, CLPS, CLTA, CLU, CMTM3, CNOT11, CNOT7, CNTROB, COA7, COG5, COL11A1, COL2A1, COL4A1, COX17, COX19, COX7A1, CPNE1, CREB3L4, CREBRF, CRKL, CSNK2B, CSPG5, CSTF3, CTH, CTSH, CUL1, CXCL2, CXCL6, CXCR2, CXCR4, CYB5B, CYP24A1, CYP2S1, CYP3A4, DAO, DAPK3, DAZAP2, DCPH1, DDB2, DDIT4, DDX42, DENND3, DEPP1, DESI2, DFFA, DHFR, DHX30, DHX9, DISP3, DKK1, DKK2, DLC1, DMRTC1B, DNAJB4, DNAJB9, DNAJC12, DNAJC4, DNAJC7, DNM3, DNPEP, DSPP, DUSP6, DUT, DYNC1H1, DYRK1A, E2F7, ECM1, EGR1, EHD1, EIF1AX, EIF3D, EIF4EBP1, EIF4G2, EIF5A, EIF5A2, ELMO3, ELOB, ELOF1, ENPEP, ENSA, EPHB2, EPO, ERLIN1, ERRFI1, ESPL1, ESRP1, EXO1, EXOSC2, F11R, F13A1, F9, FADS1, FAS, FBLIM1, FBN2, FCGRT, FCN1, FEZ1, FGF19, FGF2, FGF5, FGFR3, FIGN, FLAD1, FLII, FMO5, FOSL1, FOXA1, FOXD1, FOXJ3, FOXL2, FZD3, G3BP2, GABBR1, GABRA2, GAD1, GADD45B, GAL, GALNT16, GALNT7, GCLC, GCSH, GDF15, GDNF, GFRA1, GGT5, GINS1, GJA3, GJB6, GLA, GLB1, GLMP, GLRX3, GNA11, GNB1, GNB2, GNGT2, GORASP2, GPC6, GPD1, GREB1, GSAP, GSTA2, GTF2A2, GTF2B, GTF2H5, GTF3A, GYPB, GZMB, H2AC20, H2AX, H2BC9, H4C1, H4C12, H4C4, HACD3, HBB, HBEGF, HCK, HDAC9, HEXB, HEXIM1, HEY1, HIP1R, HLA-E, HMGB1, HMGCL, HMGN3, HNRNPR, HOXD12, HSP90B1, HSPA1A, HSPD1, HSPE1, IER5L, IFI16, IFI35, IFIT1, IFIT3, IFNB1, IGFBP2, IL12A, IL15, IL1R1, IL1RN, IL3RA, IL4, IL4I1, IL6R, IL7R, INAVA, INPP4B, INSR, IP6K1, IPPK, IQSEC1, ITGA4, ITGA7, ITGB1, ITGB3BP, ITPKC, ITPR2, JUNB, KANSL1L, KAT6A, KAT7, KCNJ6, KCNK5, KCNK6, KCNN4, KCNS2, KCNS3, KCTD3, KCTD5, KDELR3, KDM4B, KHDC4, KHDRBS1, KHK, KIAA1586, KIDINS220, KIF11, KIF15, KIF18A, KIF22, KIF23, KIF4A, KIF5A, KIFC1, KLF7, KLHDC9, KLHL1, KLHL13, KLHL23, KLHL36, KMO, KMT2A, KRAS, KRT7, KRT80, L1CAM, L1TD1, LAGE3, LAMA5, LANCL2, LAP3, LAPTM4B, LARGE2, LAT, LCN2, LGALS8, LGI2, LHX9, LIN9, LMAN1, LMCD1, LMO4, LNPK, LOXL2, LPL, LRBA, LRP1, LTA, MAGEA6, MAGOHB, MAL2, MAN2B1, MAP1A, MAP2K2, MAP3K7, MAP7, MAST4, MAT1A, MAX, MBOAT1, MCM5, MCTP1, MECOM, MED12, METTL1, METTL9, MGLL, MITF, MKX, MLEC, MLN, MLPH, MMGT1, MMP2, MOBP, MOCS2, MPC2, MPL, MPP7, MRC1, MRPL35, MRPS12, MRPS6, MSMO1, MT1F, MT1X, MT2A, MTIF2, MTURN, MTX2, MX2, MXD1, MYBPC2, MYC, N4BP2, NAP1L4, NCAN, NCMAP, NDST3, NDUFA6, NEB, NEK2, NELFE, NET1, NF1, NFATC2IP, NFE2L3, NFYA, NGF, NHERF2, NHP2, NIP7, NOA1, NPM1, NPNT, NRG1, NRG2, NRXN3, NSD2, NUCLEOLIN, NUF2, NUP107, NUP155, NUP210, NUP43, NUP62, NUSAP1, NYAP1, OLFML2A, OR11A1, OR2T12, OR4D11, ORMDL3, OXT, P4HB, PAK2, PANK1, PARD6B, PARD6G, PARPBP, PCDHA2, PCLAF, PCSK1, PCSK2, PCSK6, PDCD2, PDE4B, PDE8B, PDIA2, PDIA4, PDS5B, PDXDC1, PEA15, PEG10, PEX39, PFDN4, PFKP, PGK1, PGM5, PHYHD1, PICK1, PIGC, PIGN, PIK3CD, PIK3R1, PIK3R3, PIK3R5, PIN1, PIP5K1C, PKM, PKMYT1, PLAC8, PLAUR, PLCB3, PLEKHH3, PLEKHM1, PLS3, PMP22, PMPCA, PNOC, POLR2J2, POPDC3, POU3F1, PPARA, PPARG, PPIH, PPIL1, PPL, PPM1A, PPM1F, PPM1J, PPP1CA, PPT1, PPT2, PRDM8, PRG3, PRKAR2B, PRLHR, PRNP, PRPF39, PRR15L, PRX, PSEN1, PSG1, PSMB2, PSMB5, PSMB7, PSMC3, PSMC5, PSME1, PSTPIP1, PTBP3, PTGER2, PTGER4, PTGS2, PTH, PTH2R, PTHLH, PTP4A1, PTPDC1, PTPN12, PTPN6, PXYLP1, RAB3A, RAB3B, RAB4A, RABGAP1L, RABGGTB, RAC1, RAD54L, RALGPS1, RANGRF, RAP1A, RAP1GAP, RARRES2, RASGRP3, RBM25, RBPJ, RCC1, RCSD1, RDX, RECK, RFC4, RGS1, RGS2, RHAG, RHOA, RHOBTB1, RHOBTB2, RHOBTB3, RIF1, RNASE4, RNF113A, RNF19A, RPA1, RPA2, RPA4, RPL22, RPL27A, RPL4, RPS15, RPS18, RPS2, RPS24, RPS25, RPS3A, RRAD, RRH, RRM2, RRP12, RTP4, RUNX1, S100A11, S100A3, S100B, SAFB, SALL2, SAP30BP, SCD, SCML1, SCNN1D, SDC4, SDF2, SEC14L1, SEC61A2, SEL1L3, SEMA3B, SERPINF1, SF3A2, SH3GL3, SHANK2, SHARPIN, SIGLEC10, SIPA1, SKIL, SLC16A7, SLC17A8, SLC18A2, SLC1A6, SLC20A1, SLC2A3, SLC6A13, SLC6A20, SLC7A11, SLC7A5, SLCO4A1, SLF1, SLFN11, SLIT3, SLTM, SMAD5, SMARCA4, SMC4, SNAP25, SND1, SNRK, SNRPF, SNX24, SOCS1, SORBS2, SORD, SORT1, SOX13, SPACA3, SPAG7, SPARCL1, SPEG, SPOCK1, SPOCK3, SPON2, SRI, SRP14, SRRD, SRSF1, SSR1, SSTR1, SSTR2, SSX7, ST6GALNAC3, ST6GALNAC4, ST6GALNAC6, ST8SIA1, STAR, STAT5A, STAT5B, STAU1, STK17A, STMN1, STXBP3, SUB1, SUFU, SYBU, SYCP1, SYCP3, SYNPO2, SYT11, SYTL1, TACC3, TAF1D, TALDO1, TAS1R3, TBC1D19, TBX3, TENT2, TEX261, TFAP4, TFPI, TGFBI, TGS1, TIMM17A, TIMP3, TIPIN, TJP3, TLCD3A, TLCD3B, TLX1, TMCO2, TMED10, TMED8, TMED9, TMEM181, TMEM217, TMEM38B, TMEM40, TMEM45B, TMEM51, TMEM64, TMEM65, TMEM79, TMPO, TMSB4X, TNFAIP8, TNFRSF12A, TNFRSF1B, TNFRSF25, TNFSF13, TNIP2, TOP3B, TOPBP1, TPPP3, TPR, TPRKB, TRDN, TRIB1, TRIM2, TRMT112, TRMT61A, TSFM, TSPAN14, TSPAN7, TUBA1B, TUBB3, TUG1, TXNDC11, U2AF2, UBA2, UBE2C, UBE2G1, UBE2N, UBE2S, UBE3A, UGP2, UGT1A5, UGT8, USE1, USP1, USP32, USP8, VAMP3, VAMP8, VAV1, VCPIP1, VDR, VIM, VWC2, WDR45, WDR46, WDR75, WDR91, WFDC2, WFDC5, WIPI1, WLS, XRCC4, YPEL5, YWHAE, ZBTB20, ZBTB7A, ZCCHC14, ZCCHC3, ZDHHC11, ZDHHC16, ZDHHC21, ZER1, ZFP28, ZFP90, ZIC2, ZIM2, ZMIZ1, ZNF133, ZNF148, ZNF286A, ZNF322, ZNF337, ZNF391, ZNF395, ZNF586, ZNFX1, ZXDC

Column: ADVS-8-2101458-s013.xlsx-S_Table_8_3_GSE21032-Unnamed_109
Caption: Supporting Table 8.3  Click here for additional data file
Genes (819): ABCA13, ABCC4, ABCG2, ABL1, ACO1, ACOX2, ACTA1, ACTN1, ADAM19, ADAMTS15, ADAMTSL5, ADCY5, ADCYAP1R1, ADSS2, AGPAT5, AGRN, AHCY, AHR, AIP, AK2, AKAP1, AKT2, ALDH3A1, ALDH3A2, ALDH6A1, ALOX15B, ALOX5, AMDHD2, AMZ2, ANAPC4, ANLN, ANXA11, AP3B2, AP3S1, APAF1, APP, ARF4, ARHGAP29, ARHGAP5, ARHGDIB, ARHGEF4, ARL8B, ARPC2, ARPC4, ASPM, ASPSCR1, ASS1, ATF5, ATP2A1, ATP2B1, ATP2C1, ATP5F1A, ATP5F1D, ATP5PO, ATP6V0A2, ATP6V1B2, ATP6V1E2, ATP8A2, ATRX, AZIN1, B2M, B3GALNT1, B4GALNT3, BAX, BBLN, BCAS1, BCL2L1, BID, BIRC5, BLM, BMP2, BMP4, BPHL, BRDT, BRI3BP, BRIX1, BTK, BTNL9, BUB1, BUB3, BUD31, C5orf24, C6orf62, C7, CA12, CA8, CACNA1E, CACNA2D3, CACNG4, CALCOCO1, CALD1, CALM2, CALM3, CALML4, CALML6, CARD16, CASP8, CAVIN1, CBL, CBLB, CBX8, CC2D1A, CCDC85B, CCL1, CCL20, CCN2, CCNA2, CCNC, CCNE1, CCNT2, CD164, CD22, CD24, CD28, CD3D, CD47, CD58, CD82, CD93, CDC6, CDK1, CDK10, CDK2, CDR2, CDR2L, CDYL, CENPA, CENPE, CEP112, CEP70, CERS2, CERS4, CHAF1A, CHCHD10, CHD9, CHEK1, CHMP7, CITED2, CLDN15, CLDN3, CLPP, CLU, CNN3, CNOT2, CNOT8, COCH, COL11A1, COL21A1, COL4A1, COLEC11, COLGALT2, COQ5, CORO6, CP, CRACR2A, CRCT1, CREBL2, CREM, CRHBP, CRKL, CRTAM, CSAD, CSNK1E, CSRNP1, CST4, CSTF2, CSTF2T, CTNND1, CTPS1, CTSL, CWF19L2, CX3CL1, CXCL1, CXCL10, CXXC4, CYP2S1, CYP4B1, CYSRT1, CYTIP, DAZL, DBI, DCAF12, DCAF12L1, DCXR, DDAH1, DDT, DDX17, DDX24, DEAF1, DEGS2, DEPDC7, DEPP1, DEPTOR, DGKB, DHCR7, DHX58, DIO2, DIO3, DNAH8, DNAJC10, DNAJC9, DNM1, DOCK5, DOK1, DPYSL3, DSTN, DUSP14, DUSP8, DUT, DVL3, DYNC1I1, DYNLT2B, DYRK2, E2F5, EAPP, EBI3, EBP, EDRF1, EFNA3, EGLN3, EGR1, ELAVL1, ELF1, ELOVL2, ELOVL6, EMC2, ENPP2, EPPK1, EPRS1, ERBB3, EREG, ERF, ESR2, EXD3, EXO1, EXT1, EZR, F2RL1, FABP4, FADS1, FAM193B, FAM20A, FAR2, FASN, FBXL7, FGB, FGF1, FGF23, FGF7, FGFR1, FKBP5, FLRT3, FN1, FN3K, FOSL1, FOSL2, FOXK1, FRS2, FTH1, FUNDC1, FYN, FZD1, FZD2, FZD7, FZR1, GAB1, GABRB2, GALNT12, GASK1B, GATA2, GDF3, GHITM, GID8, GK5, GLIPR1, GLMN, GLUL, GNB1, GNB4, GNG13, GNG2, GOLGA5, GOLGA8B, GPHA2, GPR21, GPR37, GPX4, GRAMD1A, GRHL1, GRIA1, GRIK1, GRN, GSPT2, GSTM1, GSTT2, GTF2A2, GTF3A, H1-0, H1-10, H2AJ, H2AZ2, H2BC3, H3-3B, H4C11, H4C6, HAL, HAT1, HBD, HBEGF, HCK, HDAC4, HEATR3, HELLS, HERC6, HES1, HIBADH, HIF1A, HJURP, HLA-A, HLA-B, HLA-F, HLCS, HMGN4, HMGN5, HMOX1, HOMER2, HOOK1, HOXA9, HOXB13, HOXC6, HS2ST1, HS6ST1, HSF2BP, HSP90AA1, HSPA1A, HSPB1, ID2, IDI1, IFFO2, IFIT1, IGFBP5, IL10, IL17A, IL1R2, IL1RAP, IL1RN, IL3, IMMT, IMPDH2, INF2, INSL3, IRF7, ISYNA1, ITGA9, ITPR1, ITPR3, IVNS1ABP, JAK1, JCHAIN, JPT1, JUP, KAT2A, KCNG4, KCNJ9, KCNS3, KEAP1, KIF11, KIF14, KIF18A, KIF20B, KIF2C, KIF4A, KIF5C, KIR2DL4, KIRREL3, KLC2, KLK1, KPNA2, KRT18, KRT6B, KRT71, KYNU, LAMC2, LAMTOR5, LAPTM4B, LAPTM5, LARP7, LATS2, LDHB, LIG4, LITAF, LMAN1L, LNP1, LOX, LRIG1, LRP10, LRR1, LRRFIP2, LXN, LYN, LYPLA1, LYZ, MACROH2A2, MADD, MAFG, MAL2, MANF, MAOB, MAP2K2, MAP3K20, MAPK1, MARCKS, MBD4, MBP, MCL1, MCM10, MCM3, MCM5, MCM6, MCM7, MCOLN3, MECOM, MED1, MEF2D, METRNL, MFSD6L, MITF, MKI67, MLLT6, MMP3, MMS22L, MNAT1, MORN1, MRPL15, MRPL20, MRPS2, MSX1, MTERF3, MTHFD1L, MUSK, MX2, MXRA7, MYBL1, MYCBP2, MYD88, MYH11, MYO1B, MYO1C, MYOM1, N4BP2L1, NAGLU, NAMPT, NAPRT, NBN, NCOR1, NDC80, NDE1, NDN, NDP, NDRG1, NDUFA10, NDUFS6, NDUFV3, NEDD8, NEO1, NEUROG1, NFATC1, NFE2L3, NFKBIA, NHERF2, NID2, NIT1, NLRP1, NME2, NMI, NMT2, NNAT, NOCT, NOL3, NOP56, NOP9, NPB, NR3C1, NR4A3, NRBP1, NRG1, NRGN, NTF4, NTHL1, NUDT4, NUF2, NUP133, NUP153, NUP155, NUP58, NUP93, NUS1, NXF1, OASL, ODAD1, OGFR, OGT, OPA1, OR14C36, OR52A1, OS9, OSBPL8, OXTR, P2RY1, PA2G4, PAG1, PAIP1, PAX2, PCDH7, PCK2, PCP4, PCSK6, PDCD1, PDE4B, PDE4D, PDE4DIP, PDXDC1, PER3, PEX13, PEX6, PGM5, PHACTR2, PHB2, PHF10, PHKA2, PHLDA2, PHYH, PIDD1, PIGF, PIGU, PIK3R2, PIK3R3, PIM1, PIN4, PIP, PIR, PLA2G4A, PLAAT3, PLAC8, PLCG1, PLEKHA3, PLEKHA6, PLEKHF2, PLPBP, PLXDC1, PNISR, PODXL, POGLUT1, POLH, PPIB, PPIC, PPID, PPIF, PPP1CA, PPP1CB, PPP1R1B, PRDM1, PRG3, PRKAR1B, PRKCA, PRKCB, PRKCI, PRKCQ, PRORP, PRPF38B, PRSS1, PRXL2A, PSMB3, PSMB6, PSMC4, PSMC6, PSMD5, PSME2, PTBP1, PTCH1, PTGDS, PTK6, PTN, PYGO2, RAB11FIP1, RALBP1, RALGPS1, RANBP1, RASA3, RCCD1, RCL1, RDH11, REEP5, REL, REM2, REST, REXO4, RFC2, RFC5, RGS14, RGS21, RHOA, RHOBTB2, RHOC, RIPK2, RNASE12, RNASEH1, RNF220, RNF34, RNPS1, ROCK2, RPA2, RPL37, RPL37A, RPS15, RPS19, RPS26, RPS3, RPS3A, RPS4X, RTL8A, RTL8C, RUNX1T1, RWDD2B, S100A8, SACS, SAFB, SAMHD1, SARS2, SART1, SART3, SAXO6, SBNO2, SBSPON, SCAF11, SCEL, SCGB2A2, SCN10A, SCPEP1, SEC14L1, SEL1L, SEMA3F, SEMA5A, SENP2, SERBP1, SERINC3, SERPINB5, SERPINB6, SERTAD4, SETD5, SETDB1, SETMAR, SF3B1, SFTPD, SFXN2, SGSH, SGTB, SH3BP2, SH3PXD2A, SHISA5, SHMT2, SIAH1, SIGLEC7, SKAP2, SKP2, SLBP, SLC11A2, SLC20A2, SLC22A9, SLC24A1, SLC27A2, SLC2A3, SLC34A2, SLC35E4, SLC38A4, SLC39A2, SLC8B1, SLCO3A1, SLCO4A1, SMAD6, SMC1A, SMC5, SMTN, SNCAIP, SNRNP70, SNRPA, SNRPB, SNX11, SORBS2, SOX3, SPATA33, SPG21, SPINT4, SPON1, SPRR2F, SQSTM1, SRPK1, ST6GALNAC2, ST6GALNAC3, STAB1, STAG3, STAR, STAT3, STAT5B, STAT6, STC2, STIL, STK11, STK26, SUMO1, SUPV3L1, SYNM, TAF3, TBC1D17, TBCB, TCIRG1, TCL1A, TENM1, TESMIN, TFCP2, TFCP2L1, TGFBI, TGFBR3, TGIF1, TGM5, THBS1, THEM5, THRAP3, THUMPD1, TIMM13, TINAGL1, TIPARP, TJAP1, TK1, TM4SF4, TMC7, TMEM101, TMEM109, TMEM200A, TMEM230, TMPO, TMT1A, TMX1, TNFSF10, TNK2, TOMM20, TOMM5, TOP2A, TOP2B, TOR1A, TP53I3, TP53INP1, TPCN1, TPD52, TRAF3, TRAM1, TRIB3, TRMT1, TRMT11, TRMT6, TSHZ2, TSPAN18, TSPO, TSPY1, TSPYL2, TTBK1, TTN, TTR, TTYH2, TUBAL3, TUBB4B, TUSC3, UBA52, UBE2A, UBE2D2, UBE2N, UBE3A, UBXN8, UCK2, UGT1A9, UGT2B28, UHRF1, UPB1, UPF1, UQCRC2, USP1, USP4, UTS2R, VCPKMT, VDAC2, VEGFC, VPS13B, VPS33B, VSIG4, WDPCP, WDR18, WDR75, WNK1, WSCD1, WWTR1, XCL1, XPA, XPO1, XRCC5, ZCCHC4, ZFAND3, ZFP37, ZFP69B, ZFR, ZMPSTE24, ZMYM4, ZMYND8, ZNF185, ZNF24, ZNF43, ZNF646, ZNF865, ZSCAN32, ZZZ3
